Paper: PMC6660286
Gene lists read by software from the paper's tables and supplementary files (Rummagene). Names were converted to human gene symbols, whatever the organism studied; row order is not kept.

Column: Table_3.xlsx-Baituling_compare_to_untreated-SYMBOL
Caption: CKI treatment compared to Kushen treatment to identify the effects of Baituling in CKI (**Supplementary Table 3**)  DE gene lists for different comparisons  Click here for additional data file
Genes (203): KRT6B, SLC45A1, C9orf152, NOTCH3, DUSP19, PDK4, LONRF2, P3H3, PAPPA2, OSCAR, C11orf71, GSX2, NEBL, CX3CL1, DACT1, CACNG7, ELMOD1, SLCO2A1, GLP2R, LCN12, SMKR1, SLC29A2, VAMP1, NR1I3, HES7, SQLE, A2M, CYP51A1, DHCR24, DGKI, SERPINB2, KISS1, LGR5, STEAP4, RBP1, SERPIND1, DIRAS1, MKRN3, PITX3, AQP5, SKAP1, ID2, RYR3, NTNG2, TM7SF2, KCNN1, HUS1B, FDFT1, FDPS, GRIN2D, CARNS1, CDK3, SLC1A3, KRT17, ISLR2, KRTAP2-3, OVCH2, KRT15, IL1A, ARC, TMEM61, C5orf46, IL1B, MMP1, NSDHL, PTGDR2, LCP1, HSD17B7, RAB41, PTPRH, CREB3L3, BCL2L2-PABPN1, SMIM1, SLC19A1, NRTN, FAM13C, NAT16, IER5L, PAEP, MVD, ACSS2, ALDOC, MGAM, SGCZ, TMEM52, ABCA1, FAM171A2, FBLN2, GPRIN2, SERPINB7, AZGP1, DDX47, MMP17, SMIM10L2B, ITGA10, HES5, CDC42EP5, KNDC1, FXYD3, MTSS1, SLC43A2, PTPRB, NPR2, NPR1, MUC4, ESM1, BCL2A1, GADD45G, PRR36, ALPP, METRNL, ANKRD24, RAB3A, ACHE, EEF1A2, HMGCR, SNAI3, LRRIQ1, HSD3B1, IL1RN, MVK, NRG4, ANGPTL4, PRR29, MAMSTR, ACAT2, SLC2A5, HSD11B1, KANK3, SOD3, CD22, MSMO1, CATSPERE, S1PR5, SYNGR3, DHCR7, TAGLN3, FABP3, HSPA6, SERPING1, SHOC1, TRMT9B, CACNA1F, MUSK, DYNAP, HMGCS1, KIF12, KRT6A, MAP1A, TMEM97, DUOXA1, EBP, F13A1, RELN, ITGAX, ZNF385C, PCSK9, CDK18, S100A14, LMTK3, PRKCG, MYLIP, PTPRQ, LY6G5B, KRT5, GNAZ, ICAM5, PTGER1, SLC9A9, LPL, SLC67A1, BNC1, DIO2, QPRT, FGFBP1, TUBB3, ADA, SH2D3C, PPP4R4, CDH3, REEP6, PRSS27, PPP1R1B, S100A9, NNAT, FCHO1, REN, SLC22A31, NYNRIN, SYT2, SLC47A1, ABCG1, BEGAIN, SLC16A13, EDN2, AOC1, SPTBN4, CTXN1, LCN2, DDN, FAM131C, BMP7, RAB3B

Column: Table_3.xlsx-Kushen_compare_to_untreated-SYMBOL
Caption: CKI treatment compared to Kushen treatment to identify the effects of Baituling in CKI (**Supplementary Table 3**)  DE gene lists for different comparisons  Click here for additional data file
Genes (2088): ITPKB, AMN, AUNIP, ADAMTSL3, KLK14, OGDHL, MEIG1, PRR22, RASSF6, MAGEH1, CACNA2D2, PPP1R1B, CCDC85A, SPINK4, CHRD, SYTL3, GPR132, IL22RA1, LGI4, DAW1, LIMS2, KLHL5, FBXW10B, JAKMIP3, IRF6, LRRC69, MICA, CARD14, INKA1, SIRPA, PSMB8, SERPINB9, BMPR1B, ITGB3, PTTG1, PSG9, KPNA2, KCNE3, SYNC, PAFAH1B3, PRSS35, CPA3, USP1, DGKB, DYNLRB2, HLA-DPA1, SRSF1, PANX2, POLD3, CCNA2, CLDN3, C16orf96, NOX1, DEF6, APOL3, PITX3, FAM234A, SVEP1, C10orf90, ZNF860, OSGIN1, PNCK, ALPK3, MYO1D, BRIP1, USP6, CALCR, LRMDA, PIP5KL1, TAGLN2, SYNGR3, PLA2G4A, PARM1, NTNG2, ZCWPW2, SMIM10L2A, GPR35, PKP3, ARMC12, PCDH10, GREM2, TNXB, ERCC6L, ALG1L2, RADX, PDE4C, NRP2, ENTPD3, AP4S1, PSG2, EXO5, RALGPS1, KCNJ4, SMTN, ADAM11, CD247, SCN9A, SLC9C1, PDSS1, SQLE, DRGX, ALDH8A1, MCM2, ISG15, CDCA4, PDE6A, ACR, KIF6, TERT, NUDT12, FGF22, DRC5, SLC15A1, INAVA, TMEM40, ALOX5, BEND6, RDH10, SEMA3G, MEGF9, ZNF878, MYOM1, PBK, TMEM170B, CSMD3, CFAP46, OLFM2, SCIN, RARB, MOXD1, EPHA7, KLHL38, ADGRB3, MAZ, ABAT, SNRPD1, MINAR1, HPCAL4, SRGAP3, IGFBP1, TLR10, KRTCAP3, CMTM8, RTKN2, GPAT2, HNMT, GDF5, FBP1, GDPD1, USP2, CXCL8, CYP1B1, CHAD, RPL41, SPAAR, CCDC62, BNIPL, SH2D6, PIR, TMCO4, NEK11, NDST3, GABRR2, ADM5, TMEM25, LGALS9, GPNMB, H2AZ1, PIF1, NDUFV2, SORBS1, ZNF154, MT1E, NMI, ATP6V0A1, ZNF843, TSPOAP1, PDE7B, MARCKSL1, NGFR, CD109, ASPM, SPRY3, FGFR4, FAM111A, RASGEF1A, NT5C, GJA3, GPX7, ABCA1, FABP3, TRNP1, ADGRG5, CSDC2, IGSF11, ZWINT, OAZ3, NME1, PTGDR2, TFPI, ZIK1, KIF22, BEX5, MOK, EPHB1, KCNK2, FOS, H1-2, REN, VCAM1, MPP4, GNG3, ZNF879, AKAP19, TBX6, PRC1, AMN1, SNTB1, TNS3, MAP2, GSTM1, IL6, SLC33A1, TRMT61A, PYY, RSAD2, TCEANC, GPT, RPL22L1, RGS9, CYP4F11, ARHGAP6, MYL5, EXOSC5, PLK4, UBAP1L, CYP51A1, TP53TG3D, ROBO1, AZGP1, FAM227B, NEURL1B, TMEM232, KIF11, RERG, ACOT11, FER1L6, LMOD1, ETFBKMT, IFI16, MIS18BP1, MYBL2, LAMP3, NEU1, STMN1, GTSE1, TMEM178A, MMP8, RHBDL3, UNG, ACOT2, HLA-DRB5, HPGD, ENPP2, TRIM54, MAPT, APOC1, G6PD, SLCO4C1, LURAP1, PADI3, ABCG4, KDM1B, ATP2A1, RARRES1, SFPQ, AMOT, ABCA7, PCDH20, TACC3, RBM11, DUSP5, MUC13, EBF3, ADHFE1, FHDC1, PTPRR, BDH2, CACNA1G, MZT2A, IFITM3, SLC16A1, ATP12A, ALDOC, EFCAB13, SKP2, KLHDC9, EPHA10, MCM3, ALDH3A2, COX7A1, LMO2, NRK, CDHR2, MMP1, RND2, HEATR4, QTRT1, CPNE7, ATF5, PPP1R14C, RHBDL1, FAM228A, TLCD1, RSPH3, CDCA7, GNB3, ODAPH, KCNK15, AQP11, S100A16, SORBS3, UROD, EPHX1, TIGD4, CEBPD, AKR1B10, VWA5B2, EIF6, TPPP, EAF2, DMTN, TNNC1, NKG7, STXBP1, SMTNL1, SYT15, BANF1, CGAS, SOX4, SEMA5B, FMO3, ELMO1, SELENOH, SLC30A10, ICAM5, CNTNAP3, WDR76, SCARA3, DDB2, TPX2, LRRC73, NOSTRIN, SLC47A2, BSN, DRC8, SGK1, KIAA1958, STRA6, SPATA31D4, FAM110B, HYPK, UBE2C, CYSRT1, FAM111B, TMEM108, KCNC3, RAD54L, S1PR3, ABI3BP, SLC7A11, GRB14, PRR18, LHPP, DYRK4, NET1, DLL4, ENPP5, MCM7, SLC9A9, TEX14, PRKN, MBNL3, PRR19, ERN1, RBMX, GPR15, RFESD, LGALS12, ESPN, PLCL1, SOX5, ARMH1, EPCAM, TAGLN3, ZNF114, SLC38A5, SOST, ASPDH, CYB5D2, CXCL2, LYNX1, PURG, DRC10, ITPR1, INHBE, NHSL2, MLKL, MEIS3, KDM7A, PDZD2, PLAAT5, SLC25A20, ANGPTL4, B3GNT8, RDH16, NYAP1, ASGR1, CAVIN2, MX2, CAVIN3, PCNX2, PDGFB, CAPN5, HMGCLL1, YPEL4, KLRG1, NEGR1, GLS2, PRSS16, TGFBR3, NR5A2, PCED1B, CDK18, SPTLC3, OCLN, DPP4, FGF11, NUAK2, BIRC5, ADGRG2, BTBD19, ARMH4, LAT2, APLN, COL4A4, ATP6V1G3, DUT, RNASEH2A, PRXL2A, NDC80, LVRN, SLC13A3, SOWAHB, CCDC198, EBI3, NSMCE4A, PRSS33, TDRD5, HNRNPM, ABCA6, NOTCH3, SQSTM1, AK9, CT83, TGFB1I1, LIPC, SSUH2, RAB26, RNF144A, PADI4, ALDH3A1, GPRIN2, PHF14, PPARA, PSG1, MAPK8IP2, DCHS2, PSRC1, ADAM12, ITGBL1, CFAP43, ITGA3, SMPDL3B, DHH, TMEM221, VGLL3, STAT5A, CTSS, IL21R, NUTM2A, RNF138, TRIP6, PTGS2, PATL2, PDE1C, CCR1, B4GALNT3, RGL3, CHRNA10, EGR2, RORC, POLE2, NELL2, ACTB, SPP1, ATP1B1, CLU, PRTN3, POLA1, KIAA1755, ANKRD18B, TMEM8B, FN1, THRB, FILIP1L, SLC5A2, AKR1C1, RFC3, SMIM1, SLC14A1, ZNF385A, BUB1B, DDIT3, COL8A2, SREBF1, GPR78, RHOJ, SNX5, SERPINB3, FAM20C, CMTM7, CACNA1F, MISP3, SPDL1, LAPTM5, HOXB5, DNM3, ESCO2, C8orf74, NRCAM, MTBP, N4BP3, TEKT3, TRA2A, APOBEC3G, TLCD3B, DIRAS1, CACNB4, NPR3, MC1R, PRDM12, CELSR3, LOC107987478, CMPK2, CDH20, AURKB, EPHX2, VWA7, TUSC1, GAREM1, IL4I1, ANLN, DNASE1L1, MOB3B, HMGCR, LAMA1, PTPN13, ATP8A1, BMP8B, GRAMD2A, CRYM, TRAPPC9, SLC6A12, ANKRD36C, LCTL, MLXIPL, LRRC36, RIBC1, SPON2, MRAP2, HAPLN3, CREB3L3, FBXO36, FRK, ZBED3, SLCO2A1, SLC40A1, ITK, ZDHHC11B, CDK15, DNAI7, APOBEC3B, SPAG5, MIA2, MSRA, TRIM74, DSC2, MELK, C7orf33, TTPA, LRRC23, PTHLH, CCN6, CILK1, RNF224, SLC43A3, KANK3, AKAP3, JMJD7-PLA2G4B, TRIM73, STMN3, ARPC4, NDRG2, RAPSN, C10orf67, GIMAP2, RAPGEF3, AOC3, IQUB, CDH23, HDGFL3, PLA2G2A, TCAP, UBALD2, MYCT1, VWCE, HIP1R, ACADVL, FPR2, WFDC10B, S100A11, TMEM86A, HES2, ZNF195, IFI6, SCGB2B2, MUC12, TPD52L1, PHOSPHO1, LOC102723475, PRDM5, RAB3A, LRRC37A3, IGSF10, CKAP2L, GASK1B, TRIM16, STON1, PRCD, RETREG1, HNRNPH3, CTRC, SORBS2, MACROD2, RTP4, LIN7A, TTYH1, SRXN1, DENND4A, GINS2, PPM1H, FJX1, TM7SF2, MEGF11, ABLIM2, IL18, UTP4, C4BPB, ADCK1, BRICD5, DHDH, GRHL3, DTX3, SYN2, MAPRE3, ELOVL3, SHCBP1, RCAN2, PLEKHS1, TROAP, TNFRSF11A, ZNF366, CYSLTR2, ROR2, GZMA, GNMT, IQCN, CEP126, SRSF2, CIMIP2A, LRIG1, EDN1, GPR17, EZH2, NKX1-2, SOX21, LCN2, BCAN, LRFN4, SUPT3H, SKA3, CIITA, CD59, TOE1, GSN, IDO1, PCDH1, KLHL31, SERINC5, TLE2, C9orf152, MDFI, KIF25, CYP2R1, CYP2D6, TET1, LAYN, KIF20A, S100A3, SLC12A6, AGMO, ADRB1, QTGAL, OXCT2, SNTN, OBP2A, CXCL1, CCL28, TMTC1, MRNIP, PCBP4, PLD4, FAM184A, DISP2, MRC2, F2RL3, SLC16A11, PTGER2, CXCL14, COX6B2, KHDRBS2, CLSTN3, COL1A2, CNGA1, PLCB2, SEL1L3, SFXN2, GPR68, CFAP99, GINS3, NDNF, SLC44A3, THBS3, SAA2, CCNB2, TONSL, MGAT4C, KLF17, CARD8, SC5D, ZFHX2, PHYHD1, KIAA0319, NEURL1, NAT16, SLCO2B1, GTF3C6, SP5, LRATD1, COMMD4, FDFT1, VIPR1, LY6G5C, FOSB, PLCXD2, MCF2L2, PIPOX, PLAC8, ZMYND12, PLXNA4, ACVRL1, FTCD, SYNPO, GVQW3, ZC3H6, GPC5, CLN8, ARHGAP20, C16orf86, RHOV, AOAH, NR2C2AP, MKX, RASA4, OTOGL, ERBB4, IFITM10, SLC29A4, HKDC1, CDK2, KLHL35, CNNM3, TRIM66, IL33R, BUB3, TJP3, ADSS1, THEM5, HIRIP3, IDUA, NRL, C1QTNF1, ST8SIA4, FBXO16, METTL27, CCSER1, CES3, TTC27, PSG6, MZT2B, ZBTB42, STPG3, LYG1, KIF17, HMMR, DHFR2, CBY2, FBXW10, CPNE4, TAFA2, ARL14, DCTPP1, ALOX12B, SPINT1, NWD1, ABCG1, SCHIP1, MAPK15, HLA-F, SAXO4, LSM5, BICDL1, TRIM31, PAQR7, ARHGAP33, DCST2, LZTS3, PRR36, GCSAML, TMEM37, B4GALNT1, ANXA10, PLBD1, FAM131C, ZC3H12A, MORN5, CSF3, SLC29A2, MUC1, TMOD1, ZNF367, ELL3, SUV39H1, IFITM1, FANCG, SPAG8, GCLM, CXADR, GLI4, SNAI3, MUSK, ZNF827, CCR2, LMNB1, ANK1, UST, NUTM2B, NPM1, NCAPG, CLCF1, CXCL11, DCK, CR2, NRARP, MNS1, TIMCC, SMIM31, AGMAT, UROC1, ZC3H12D, TCP10L, ID3, ABHD6, SULT1A1, MASP2, CD14, PRIM1, TFAP2E, FANCA, ZNF397, KIF18A, AKR1C3, EOGT, ADCY4, SRSF6, ACHE, IL24, ABCD2, HID1, FAAP24, GBP4, PPP4R4, GPRIN3, FGF9, STK32A, RYR3, HGFAC, MCF2L, SHISA3, SLC17A5, MPP7, DBF4, SLC12A8, FAM117A, ERMP1, PPIL6, TRIM22, TRIP13, CDH3, CD34, GNA15, CEP55, VAMP8, BSPRY, SERPINB1, GPC2, ANO5, EIF4G2, URM1, AK7, SCARA5, FAM13C, NDRG4, XIRP2, NBEA, CA14, KRT3, FBXO9, PTGS1, LYPD1, NUF2, SLX4IP, TACSTD2, TSPO, RHPN1, FAT3, ADGRB2, TYMS, PIMREG, TGFB3, IGSF8, CDC20, HMCN1, CXCL3, TNFSF10, ANGPT4, FAM9B, SOCS2, PHGDH, KCNT1, FOXM1, IL36R, INHBA, CTAGE1, PCDHA1, OLFML3, SLC26A9, COL4A3, VWF, SAMD11, SCN4A, NHLH1, CPM, TFF3, FRMPD4, SOX18, PLPP3, ZNF841, CD7, KCNQ4, PPM1J, TMEM270, ADAP2, CAMK1, ME1, NPR2, VIP, HSD17B7, LIMD2, SYT11, CDC45, CDH13, NKX2-8, SPC25, POU2F3, STX11, C19orf18, ANKLE1, FRMPD3, TRPC3, LGMN, KREMEN1, TP73, SPDEF, TMSB10, ACSM3, S100A2, CACNA2D1, ACTRT3, STC2, EMP3, MAP1LC3B2, ALOX12, ENPP6, GABRB1, CD200, TAX1BP3, IL12RB1, TDRD6, PAQR5, CCDC78, TMEM187, PDZK1IP1, VSTM5, ZNF618, CACNG8, PTH1R, MEOX1, MGAT5B, EEF1B2, NANOS1, ZNF483, SGK2, EFCAB9, ALDH1A1, TNFSF12, SHISAL1, PIK3AP1, FHL1, GSTM3, DACT3, TAF12, PRR11, FBL, ZFP2, PSG4, SLC19A3, HSD3B1, KCNK3, IGSF22, PRTFDC1, ITGAX, OPN3, MCM6, CFP, PNPLA7, TAFA1, PLAAT4, HMGCS1, IQSEC3, KIAA0513, GPR155, SLC16A13, APOE, C6orf132, DEPTOR, LLGL2, SLC5A11, LBP, MCIDAS, RWDD2A, CBFB, TFAP4, GCLC, CMKLR1, KCNN1, HMGN2, AQP5, SLC6A6, CLCN3, RCN3, PDE9A, NFKBIZ, MYO18A, SEMA6D, GJC2, PPARGC1A, OASL, INSYN1, ANKRD65, C20orf144, SLC2A12, LCA5L, TNFRSF11B, PDE4B, CFAP57, HMGB1, TCP11L2, NPR1, EPC1, DDX25, WDR31, MAP1A, CDCA8, ELMOD1, CCN5, PTGR1, CIT, C11orf86, PHF2, TBC1D16, NLRP6, BATF3, CSF2, F13A1, MYADML2, PINK1, TESMIN, FHAD1, RFLNA, KIF4A, IPCEF1, PCBP3, FBLN2, VIM, GCOM1, ITGB8, ADAMTS16, TBC1D8B, DSCAM, HNRNPA1, RSPH1, PRSS1, AKR1B1, MIOX, AKAP6, SIRT4, NDUFAF6, PHF19, ATP1A2, TM6SF1, MMP13, SPANXD, SLC47A1, SERTAD4, LHX4, NLRP3, PAIP2B, HNRNPA2B1, CFAP58, DDX19B, GSG1, DNAJB13, DLL3, TRIM5, RTBDN, COL20A1, AP1M2, GRHL1, PRSS22, TMEM191C, DHFR, CDH24, CLEC4A, TRAIP, GPR37, IGFBP6, HMGA2, MC3R, SGTB, LRP2, PTGES3L, FBXO2, VSNL1, FGFRL1, C8orf58, TIMM10, DEPDC1, CAPS2, FAM167B, ADGRE1, ZNF586, HCN4, SOCS1, SEMA3D, JADE2, ROBO4, TMCO5A, AADAT, DOK6, HSD3B7, NXPE3, RIMS3, AREG, LRFN1, AKR1C2, GINS4, SERPINA3, DENND1C, KCNN2, DMD, FAM171B, ANP32B, ADTRP, WDR90, EDN2, OVGP1, TTC6, GM2A, ANKRD36B, OAS1, PER2, DIAPH3, LYZ, IGSF23, VWA5A, TLCD3A, WBP1, UNC13D, FST, VGF, HSPB1, H1-4, CNTN1, RACGAP1, RPL10, EGR1, CHPF2, CEMIP, DNAI1, FBXO43, MT1X, DBF4B, MMP17, SAPCD2, LIPH, CMTM3, SLCO4A1, SPTBN4, DNAH7, HNF4G, CENPM, MAN1A1, SLC25A27, DOCK3, TMOD2, GATA3, MERTK, TMEM238, CYGB, ACBD4, LOXL4, SEMA3A, CGN, ABCA4, LY96, FBXO24, SLC22A23, RELN, COL11A1, HSPBP1, FREM2, SGCZ, LEF1, CAMK2B, CENPW, SYT7, MSMO1, SMC4, GDPGP1, LOC100996401, HS6ST3, WDR17, SETMAR, LAMA4, GAS7, NR2F1, SLC9A3, CASKIN1, DQX1, ACSS2, PRRX1, PLA2G12A, SCG2, MANEAL, PARP15, ARHGEF35, ALOXE3, ZNF385C, HTRA3, ZNF428, PLXDC1, HAPLN2, HOXC6, RASD2, PKN3, HHIPL1, CENPK, CDNF, KEL, CCNF, XK, FOXD3, LARGE2, SLFN12L, MAMDC2, KRT79, ACSL1, LNP1, E2F8, TMEM266, MKI67, PKD1L2, TEDC2, JPH2, PAX5, WNT4, GAREM2, TTC34, MVB12B, DNHD1, SPATA6, TFF1, SLC45A4, CAP2, PLEK2, CXCL10, SLC34A3, KCNJ15, CNNM2, WNT2B, KRT15, CYP2S1, NUTM2D, LIG1, POGLUT3, AHRR, HLA-DRB1, HMGB3, VAV1, AQP3, CTIF, NFKB1, RAD51, ANKRD24, ST6GALNAC3, DDX60, RANGRF, C12orf60, DNM1, CPA5, HNRNPH1, MCUB, PRORP, RCSD1, YPEL2, SLC15A3, CALHM6, TMCC2, ACER2, TNFRSF1B, H2AX, TIPARP, CENPF, RNF39, CDH1, RND1, TK1, XAF1, SNX22, MDFIC, FAM117B, TRA2B, HAND1, NHSL3, REM2, RASSF1, PTPRB, CENPE, SERPINB4, CHST6, PATZ1, OVCH2, BCAM, STOX2, ANXA3, SMIM10L2B, KCNK12, SLC1A4, ARVCF, ZNF219, LZTS1, PLA2G5, PSMG1, PAEP, PEBP1, OSR1, SLC67A1, VWA3B, GADD45G, CCDC85B, PSG7, RAD51D, LPAR1, MAP4K1, F2RL2, EIF2AK3, MUC20, MMP15, ARHGAP44, CCR7, FLT3LG, NOXRED1, UPB1, TOGARAM2, FTH1, LTK, SEMA6C, NMU, DNAH6, ARC, TSPAN32, CRACR2A, PRR5L, ZMYND10, STX1B, ZNF273, ST8SIA6, TNC, MCM5, NIPAL3, CCNB1, PCBD1, PRDM11, UGT2B7, UCN, ANO1, CEP15, LARGE1, IFIT2, GPX1, PLCH1, ARHGDIB, SYNPO2, LMNB2, HYAL1, KLRD1, IDI1, ADAMTS7, UBE2S, REEP2, RAD9B, HAS2, IFIT3, TMEM71, STK31, SLC45A1, RBM25, NMNAT3, FIGNL2, LPL, MAFA, DTX4, ZNF491, POPDC2, CD52, PAQR6, DLGAP5, KCND1, SEMA4G, TMEM120B, CT55, CASD1, ESPL1, ARL6IP1, CIMIP2B, HOXD4, LYZL4, CENPL, CFAP144, SRSF7, DAND5, TNFAIP2, RNF157, DUSP1, ABCA3, TOX, GSDMB, MAD2L1, PSMB10, SNED1, CPA4, ACP7, ABCG2, TMC6, RPL3L, CRISPLD1, KCNJ11, ATP2C2, LTB4R2, WFDC3, ACOXL, PIEZO2, RALGAPA2, EXD1, CENPA, UFC1, GAL3ST3, RELL2, STRC, ARTN, FOXF2, GCNT3, C1QTNF12, H4C3, AP3M2, TMEM38A, MTHFS, LIN9, BFSP1, CAMK1G, PPIH, GDE1, HLA-DQA1, PSG5, VSTM2L, SERPINE1, MALL, ATP2B2, FBXO4, LSMEM1, INKA2, STS, DNAAF8, TSPAN13, CYFIP2, GRIN2D, ATG10, MROH8, MADCAM1, CEP19, CDS1, POM121L2, DHCR7, TMEM45B, VSTM4, GPR20, LRR1, ITGA7, PLEKHG4, GPD1, LOC107987479, MYCBPAP, HMOX1, MALRD1, NIPSNAP3A, RASGEF1B, ZNF540, PCSK5, CD177, SFN, LDHA, UNC5CL, NOP56, RAB15, H3C13, DNAH17, KIF2C, MGAT5, UPK3B, TMEM74B, INSC, SYT13, TFR2, KIF12, PLA2G4B, ZNF365, NUDT7, CFAP70, CCDC13, STAP2, GPR85, ATG9B, TIMP3, NFKBID, ANAPC15, ZBTB2, ATP2A3, ARHGAP11A, H2BC5, NNMT, SELENOW, SEMA5A, TBPL2, EPSTI1, GUCA1B, PIK3CD, GLDC, SMAD1, ADRA2C, SHMT2, SH2D3C, FAM8A1, NOX5, BCL2L2-PABPN1, ROPN1L, ODAD3, PLAAT2, CAV1, SACK1D, AOC2, TIMP4, PRKCG, CLDN9, SLC41A2, ADAMTS1, KCNS3, EPOR, LRRC71, TTC21A, KCNAB2, GDPD5, FREY1, KRABD1, SCN1B, GSR, CGB7, CATSPERG, VASH1, LDHD, CDC25B, ALOX5AP, RTKN, GNG2, GOLGA2, KIF18B, FBLN7, CHAF1B, E2F2, ID2, MYO16, NLRP10, FAXC, TEX22, TP53, BCDIN3D, ESM1, FGFR3, RAN, B4GALNT2, DUSP19, IL1RN, N4BP2, PTMA, OAS2, CCDC136, SAMD9L, CDKN2C, DUSP15, HSPA6, PTCH1, CYBB, SAA1, TMEM132D, LRRC56, COLQ, FBXO5, SLC16A9, CLYBL, FERMT1, SAMD5, MYO15A, GMFG, HERC6, TAS2R5, CARD9, PTX3, NLE1, CFI, TLR9, C1QL4, HOXB9, CDH2, CDKL5, CYP19A1, GABBR2, METRNL, CYP39A1, MND1, HYLS1, BCL11A, CCNE2, TBC1D10C, MYLIP, PPM1L, ABHD14A, PTRH1, ELAPOR1, MARVELD1, TMEM242, NCAPH, FBLN5, SERPINH1, TNFRSF18, CDK1, SERPINI1, SNRPA, C20orf204, BEX4, KIF23, CLN6, RANBP1, EWSR1, PTPN9, LMO1, TXNRD1, IL36G, RGS17, KCNJ8, ZNF22, PFN1, PRKCH, ARSL, INSIG1, CDKL2, SLC16A12, GCK, MORN3, SRSF3, OAS3, C5orf46, MESP1, LAMB1, CD3D, RAB39A, RHNO1, LOXL1, RPSA, FLT1, IQGAP3, REXO5, SLC2A4, TC2N, CES4A, ATP6V0D2, TMEM45A, NR4A2, FRZB, XKR6, CA2, SULT1B1, TUBAL3, PCLAF, ANKRD22, TMC8, WIPI1, TCIM, TUBB4A, FFAR4, POP1, SLC48A1, RGL1, DENND2D, OXCT1, CELF4, DNA2, NAP1L2, ZCCHC2, TDRD3, CA3, GPR137C, TGFB2, APLP1, FILIP1, ABCC3, ZEB2, ARNT2, ELN, CHD5, COLEC10, KIFC1, CIART, KRT18, ETFDH, GALNT14, CBR3, TMEM100, DHRS2, ZPLD1, CD37, RRM2, LGI3, GPATCH4, FAM78B, ZNF664-RFLNA, DTYMK, DHRS9, ILDR1, SHC4, CCDC190, TMEM81, PCDHA7, MEX3B, LGALS1, TUBA1B, TUBA1C, EFHB, CDCA3, DOCK2, UTP20, POLN, PDK4, SYCP2L, DUSP2, KRT8, NEIL3, ARHGAP11B, ASF1B, RBL1, SERPINB8, THBD, CILP2, NUSAP1, PEAK3, TNFRSF14, PIK3C2B, CYP1A1, AURKA, KLLN, GAL, QPCT, FAM110A, PKNOX2, HDGF, MTUS1, CST2, HSD11B1, FPR3, MX1, TLNRD1, TOP2A, PIWIL2, SH3BP5, C7orf57, TGM5, PLIN1, MUC4, MXD3, NASP, TMEM59L, SLC25A45, SGO2, GRIN3B, EME2, GDF11, DENND2A, DNAJC22, SNPH, EML6, LOX, ARSA, HBE1, LONRF2, ALDH5A1, GIPR, NME4, ABHD4, PLCH2, KIF15, SAAL1, LST1, PLK1, ZNF568, CXorf58, BARX2, FAM107A, DHCR24, KNSTRN, COL5A2, KCNH3, EXTL1, REEP6, IQCH, PRKAR1B, FTL, CHI3L2, MTHFD1, MAL2, RAP1GAP, SESN3, CIDEC, CCDC110, STAT4, CPT1A, DERL3, HHIP, PBDC1, CYP2E1, FAM169A, EFR3B, RAB3B, XKRX, RNF112, ZNF610, CDT1, CDCA5, NR1I3, PLK2, QPRT, SLC31A2, DEPDC1B, ASIC3, GLI1, CDCA2, SLC25A21, FOXO4, FOXQ1, PXMP2, CELA2B, KCNE1, IL7R, BAIAP3, PDGFRL, ACVR1C, FAM227A, CHADL, PPP1R36, GARNL3, TLE5, CADM1, COBL, CCL2, ACTA2, MTHFD1L, PSCA, WHRN, SIPA1L2, PTN, KIF14, CIP2A, ACOX2, GDF9, PKMYT1, TMPO, TTLL7, TEX48, SLC22A31, BCL7C, DOC2A, DBH, SORCS3, IL11, PSG11, WEE1, STING1, ARMC6, MYORG, CCDC183, C1orf116, SUN3, RBM3, C17orf107, CYP4X1, RNF128, HES1, CADM4, SLC3A1, INTS8, CCPG1, GIPC2, PTMS, PPFIA4, LEPR, DNAAF3, NPY1R, ADAMTS13, BMP6, PMEL, NR4A1, TMEM139, P2RX1, DCDC2, UBQLNL, ZNF404, SPARC, HMGB2, GRIK4, RBPMS2, AKR1B15, ANP32E, ABCC9, NRXN1, THEMIS2, PKIB, TRIM55, FAIM, NEK8, HLA-DOA, LUM, ZXDA, BEND3, TMEM154, CTHRC1, HJURP, GALNTL6, LYPD6B, GGT5, ZNF713, PLEKHH2, BARD1, MYH7B, BEST4, RAD21L1, CITED1, POFUT2, EFCAB12, DRC12, CYB5A, SHLD1, PSMB9, ADCY10, DYNC2I2, MAML3, ARHGAP4, MCM10, EFNB1, ENTPD8, PPIA, DNAI4, HES7, VEGFD, GZMM, PIK3CG, NDP, DNAJC28, PSTPIP2, GAL3ST2, PRAM1, IFITM2, RALGAPA1, SOX30, VASN, KLRG2, TMIE, WBP2NL, MMP7, SAMD14, ATOH8, RNASE1, SKA1, SGO1, CDC25C, TMEM61, RNASEH2B, RAD51AP1, SIGIRR, ALOX15B, COLEC12, POU3F2, LTB, DCLK1, CD72, HLA-DRA, TSGA10, H2AC20, TPI1, HES4, ZNF774, SLC15A2, ATP9B, ZSCAN31, MRPL11, CENPO, PTPRQ, CAPNS1, PHF11, PDZD7

Column: Table_3.xlsx-CKI_compare_to_Kushen-SYMBOL
Caption: CKI treatment compared to Kushen treatment to identify the effects of Baituling in CKI (**Supplementary Table 3**)  DE gene lists for different comparisons  Click here for additional data file
Genes (256): PLCL1, VSTM1, MPZL3, LAMA1, RND1, KCNG2, ZNF582, LHX9, NXNL2, RASL11B, ASB2, TMEM59L, AKNAD1, EGR1, CKM, TTC24, SGSM1, IL1R2, OPN1MW2, FOS, CXCR6, ALX4, HSPA6, CAMSAP3, ITLN1, C11orf86, IL18R1, BTG2, KCNK3, H1-4, LMX1B, ZMAT1, PCDH1, NR1D1, PDE6G, ABCA10, PTHLH, IL6R, N4BP3, TRPV6, SPATA31D3, NR4A1, SYNPO2L, IL1RN, RELN, HCN4, APOD, LY6K, VAV1, MYBPC1, CCDC87, ABCA13, DUSP1, AZGP1, GZMM, EGR2, RAB11FIP4, SIRPA, DCAF8L1, CSF2, HUS1B, CHD5, HSD3B1, TMPRSS3, NOCT, SLC6A20, A2M, ANKRD55, SAPCD1, SBK1, GABRB2, ZACN, PCSK9, TNFSF8, WFDC10B, CXCL16, FCGR1A, P2RY8, FER1L6, TRPM2, TNFRSF18, RASD1, AKR1C1, PKD1L2, VTCN1, AGAP2, LYPD5, CDH23, KCNK7, AKR1C2, FGFBP2, NOXRED1, ADGRG2, ADGRG4, KRTAP2-3, IGSF22, TMEM40, ATF3, SVOP, ARHGEF16, ADAM29, SLC16A1, KRT3, TMEM178A, LGSN, JAKMIP3, ZFP36, CSRNP1, H1-2, ARC, GFY, PAQR6, IL10RA, NLRP10, C19orf38, SERPIND1, KIRREL3, TRAF1, ABCB1, CHST9, BSPRY, TRIM29, RAET1L, TRIM54, CCDC38, HKDC1, RORC, SH2D1B, HSD17B8, EGR4, EGR3, MRPS24, TFF1, FOSB, H2BC18, RERG, MAP1A, GADD45G, ONECUT1, ALPP, RAB37, STON2, KCNH1, SPOCK2, HES1, DLX3, RRAD, COL3A1, SPANXN3, SLC6A12, B3GNT6, AKR1D1, FAM47E, HSPB8, SLC17A7, PCP4L1, CD34, H4C8, IL2RG, NMNAT3, SLC22A31, SGK1, CXCL3, RNF223, PNLIP, FGD2, BSN, CDRT4, CABP1, CXCL8, ARHGAP9, H2BC11, GRPR, MYCT1, H3C13, SHOC1, ARL14EPL, PRSS35, TSPAN19, ARL14, ACTN2, P2RX2, VNN1, ACTBL2, RND2, GNAZ, FLG, MMP10, MUC22, HPCAL4, ZNF114, JUNB, LURAP1, RAB17, GRIP2, DNAJC12, SERPINB7, CDH20, SAXO2, RIMS1, GNG2, USP18, CYP1A1, GALR2, RYR3, MYH15, IL24, PYGM, THBS4, NRXN2, SPP1, SLC14A1, MMP1, KCNK9, GJB3, MT1A, TEX14, PTGS2, NR4A3, SPACDR, PIWIL2, GREM2, CCL26, HRNR, PPP1R1C, KCNK5, TINCR, TCIM, SLFN12L, IL1A, CLYBL, TNFSF15, SBK3, CAPN8, NPPB, FAR2, ALOXE3, UNC13A, CD7, H2BC21, ESR2, SHISA3, ENTPD2, H2BC15, MAEL, DNMT3L, SPINK1, GJB5, DUSP2, NEURL3, MYO7A, IL1B, MMP13, GDF15, H4C16, ATP13A5
